Paper: PMC2819720
Gene lists read by software from the paper's tables and supplementary files (Rummagene). Names were converted to human gene symbols, whatever the organism studied; row order is not kept.

Column: v1.xml-Table_1-a
Genes (39): ABI1 ADCY2 ADM ALCAM ARAP3 BMP2 CLASP2 COL5A2 CRYAB CUTC DAG1 DIMT1 DUSP6 EFEMP2 EMP3 ENAH FABP5 HNRNPH3 KIFBP LDHA LGALS1 LGALS3 NAP1L3 NET1 OSBPL10 PARD3 PDGFA PDPN PLAT PLP2 PSRC1 RAP2A RPL22 TAGLN2 TIMP1 TNKS2 USH1C ZMYND11 ZYX
